Paper: PMC11601912 (part 2 of 2)
Gene lists read by software from the paper's tables and supplementary files (Rummagene). Names were converted to human gene symbols, whatever the organism studied; row order is not kept.

Column: jciinsight-9-184739-s222.xlsx-Supplemental_Table_18-Supplemental_Table_18_The_transcription_factor_nalysis_of_neutrophil_subsets
Genes (271): ZNF384, NR2C2, ONECUT1, PRDM1, BMAL1, NFE2L2, VDR, SIX5, STAT1, HMBOX1, ELK4, FLI1, TCF4, SOX13, POU2F1, LYL1, SP1, PAX5, RXRA, FOS, MYC, NR4A1, RELA, ARID2, PAX8, HNF1A, ETV4, GATA2, SMAD1, IRF4, STAT3, ZNF217, ATF1, NR5A1, ERG, PROX1, FOXJ2, STAT2, NFE2, HNF1B, MITF, GATA1, OTX2, ZNF143, FOXO1, SOX9, IRF1, GFI1B, RFX1, CREB3L1, TEAD4, PPARG, MXI1, SREBF1, IRF9, NFATC2, ARID3A, FOXL2, ATF3, BHLHE22, DUX4, CLOCK, EGR1, RUNX2, PPARA, GATA4, CEBPD, HIF1A, KLF5, NRF1, HNF4A, HNF4G, EHF, GABPA, RARA, STAT5B, HBP1, EBF1, CDX2, MAFK, KLF9, SNAI2, E2F5, BHLHE40, PRDM14, KLF4, EPAS1, HOXB13, REL, HOXA9, MYCN, ELF1, FOXP2, XBP1, ZKSCAN1, IKZF1, MYOD1, HINFP, CREB3, MBD2, NR3C1, RBPJ, LHX2, BACH2, USF2, GRHL2, SP3, ZNF639, MAX, FOSL1, RFX2, TFAP2A, MAFG, LEF1, ZNF274, TBX21, TWIST1, TCF12, FOXK2, AR, NFE2L1, SMAD3, ZNF263, KLF13, STAT5A, SIX2, TCF3, RUNX1, CEBPB, POU4F2, SPI1, TBP, PKNOX1, MEF2B, MEF2A, ARNT, FOXP1, NEUROD1, ESR1, FOXM1, TFDP1, RFX5, THAP11, RELB, FOXO4, SOX2, KLF3, E2F2, NFYB, NFYA, JUND, ZBTB7A, KMT2A, E2F3, ELF3, SRF, GATA6, CEBPA, E2F7, BCL6, TFAP2C, CEBPG, STAT4, MAFB, NFATC1, ELK1, ETS2, BCL11A, AHR, KDM5B, NR5A2, FOXO3, CTCFL, PDX1, ZEB2, FOXA1, SMAD4, SMAD5, HHEX, KLF1, MYBL2, SNAPC4, CREB1, MAFF, PBX2, ESRRA, NCOA3, ATF6, ZBED1, MYB, POU5F1, MEIS1, TAL1, TEAD2, JUNB, NFKB2, PBX3, NCOA1, FOSL2, PAX6, EOMES, SP4, ATF4, NR2F2, TP73, SP2, E2F4, NR1H3, ZNF740, ETS1, RUNX3, ETV1, NR2F1, MAF, IRF3, STAT6, ZEB1, ZBTB33, CUX1, ATF2, REST, NFKB1, CTCF, MBD1, ESR2, BATF, PGR, TFAP4, GATA3, NR2F6, MEF2C, TEAD1, TP53, TP63, IRF2, SREBF2, JUN, TCF7, WT1, ZBTB11, ELF5, THAP1, SOX10, FOXA2, MNT, MEIS2, GLI2, NFIC, NR1H2, ZNF592, ZFX, TGIF2, YY1, POU2F2, ASCL1, CREM, E2F6, ZNF24, NCOA2, SOX6, KLF6, BACH1, ATF7, HSF1, NANOG, SPIB, MAZ, E2F1, SOX11, USF1, TCF7L2

Column: jciinsight-9-184739-s222.xlsx-Supplemental_Table_19-Supplemental_Table_19_The_differential_gene_expression_among_groups_in_S100A8_neutrophils
Genes (285): PITPNA, ZFP36, ITGAX, NT5C2, SAT1, ST8SIA4, NAMPT, MED13L, TGFBR2, SOD2, TPM4, TMSB10, TMEM154, UBA52, AGTPBP1, GNAI3, FGD4, BCL6, WIPF1, LST1, LCP1, SYAP1, DOCK8, PACS1, LCP2, FTH1, SMCHD1, PPP3CA, AIF1, SLC25A37, TBL1X, NIPBL, CYSTM1, S100A11, PTEN, LRRK2, TXNIP, TNFSF13B, RYBP, S100A12, LSP1, MAML2, MCTP2, SRPK2, IER2, JAML, VIM, SMAP2, MAPK1, SOCS3, RAB7A, SAMSN1, CHST11, MYL6, CKLF, UBL5, SNX10, RESF1, PRKCB, HLA-A, ACTR3, PTMA, DUSP1, UBE2R2, STAT3, DUSP11, CMTM2, TXN, ANKRD12, JAK1, TALDO1, RAB11FIP1, NFKBIA, SIPA1L1, SSH2, MAP4K4, PIAS1, PTPRE, ARPC5, ELOB, TNFRSF10C, NABP1, CHSY1, CD53, TAOK3, SPAG9, ZFAND3, CELF2, LYN, CEBPB, HCK, TBXAS1, RAB1A, EPB41, AOAH, RGS18, CXCL8, MBP, VPS13B, RGS2, LYST, BTG1, ANKRD44, BCL2A1, MCL1, BASP1, RAB31, SH3BGRL3, ACTG1, CPQ, USP15, RHOA, GNAQ, ATP5F1E, TECPR2, WDFY3, MAP3K5, NUMB, MEGF9, TUT7, DOCK2, SRGN, ZFP36L1, ACSL1, GAB2, ACAP2, UBC, EIF1, NR3C1, IFI16, RNASEK, GK, FAU, IQGAP1, ITM2B, HLA-E, S100A8, STK4, JUNB, PICALM, VMP1, S100P, PLAUR, PHC2, TSC22D3, YPEL3, ATXN1, NCOA1, IRF1, DPYD, ALPK1, ADGRE5, MYO1F, G0S2, PTPRC, STK17B, PARP8, LITAF, ZFP36L2, EPHB1, MX2, NEDD9, SERPINB1, SLCO3A1, DOCK4, JMJD1C, ARID4B, ELL2, SEC14L1, JPT1, PTPRJ, FOS, SLC8A1, ATP2B1, EVI2B, HLA-C, ADGRG3, PGK1, SLC2A3, ZSWIM6, RNF13, CLEC7A, UBE2K, S100A6, FYB1, TYROBP, IVNS1ABP, EEF1A1, GLUL, STK10, PCNX1, MBNL1, APBB1IP, ARHGAP15, TMA7, IRS2, RNF24, PLXDC2, IGF2R, NOP10, COP1, NCF1, RASSF3, PRKDC, SLPI, RICTOR, NCOA2, ANP32A, NFE2L2, PDE4B, RTN3, FKBP5, CYBA, PHF21A, FBXL5, PKN2, CXCR2, B2M, SORL1, PAN3, PECAM1, BTG2, SH3KBP1, TET2, UBE2D3, RAF1, CREB5, SKAP2, ASAP1, TAGLN2, LAMTOR4, XPO6, ELF2, KMT2C, GMFG, ARPC3, TMCC1, LIMK2, SBF2, RIPOR2, H3-3A, UBR2, DDX5, MAP3K2, RAPGEF2, IGSF6, RNF130, S100A4, PAK2, FCGR2A, GCA, SLC12A6, MNDA, FOXP1, JARID2, TANK, MME, USP32, ACTR2, DOCK5, IFITM2, ARHGAP26, CYRIB, HNRNPA2B1, GABARAP, RNF149, PELI1, SVIL, CPD, TPT1, FNDC3B, OSBPL8, CTSS, HIF1A, LRRFIP1, TNRC6B, SIK3, CPPED1, PFKFB3, PPP1R12A, CSF3R, PIK3R5, SLA, BAZ2B, CFLAR

Column: jciinsight-9-184739-s222.xlsx-Supplemental_Table_20-Supplemental_Table_20_The_differential_gene_expression_among_groups_in_GBP5_neutrophils
Genes (607): P2RY14, STX11, H3-3A, NFKB1, PLCL2, NEDD9, REL, MARK3, PPP6R3, RNF213, TRANK1, CASP4, KIF13A, GTPBP1, FFAR2, ZCCHC2, HDAC4, STK40, WWP2, PIK3CD, STK4, ETV6, UBAP1, ZFP36, PIK3R5, TNFSF13B, SNX10, ATP6V1A, PGS1, ELMO1, CSNK1A1, IL1RN, CREBBP, IFIT3, NAPA, IGF1R, ADGRG3, MAPKAPK2, UBXN2B, CAMK1D, RGS18, FRY, CSF2RB, CMIP, HELB, RERE, TRIM25, ATP13A3, SRPK1, CYRIA, CIRSR, SRGN, ISG20, RCOR1, NCF2, SEC14L1, TAGLN2, IRS2, S100A9, NOTCH2, TBC1D22A, TSC22D3, FOS, VPS8, TLR1, ARID4B, SH3KBP1, FLOT2, SPATA13, MTMR3, CD46, PHACTR1, PELI2, TMEM140, VPS9D1, FCER1G, CPPED1, SHOC2, DICER1, WDFY3, NLRP1, ERBIN, SRPK2, ANKRD13A, GK, ASAP1, RBM39, ARPC5, TAOK3, PDE4B, MYO1F, FOSL2, ANKRD17, MAML3, IFITM2, FGL2, RNF24, PTPRJ, S100A6, AOAH, USP3, RNF13, NDE1, CDC42SE1, CPQ, CTSS, FOXN3, RAF1, HYCC2, RAB2A, MAPK14, EPSTI1, CARD8, SAMHD1, IL1RAP, TMEM71, ERGIC1, IRF7, TPM4, AQP9, ARIH1, CR1, CLIC1, APOL6, CHSY1, DYSF, IFIT2, LRRK2, TMSB4X, GNG10, KMT2E, IQGAP1, RELL1, IL1R1, JAML, FKBP5, IP6K1, LRG1, PPP3CA, STAT3, TOM1, KREMEN1, PPP1R3B, IFIT1, ATP11A, APOBEC3A, NIN, DISC1, MAML2, PECAM1, TLE4, ACAP2, MED13L, RHOA, CNN2, RAPGEF1, TBC1D1, STAG1, CCNL1, TLR4, TUT7, ALOX5AP, ALDH1A2, MCTP1, MAP2K4, B2M, IFNAR2, BASP1, RAB5IF, STK10, IER2, ITPK1, SOCS3, PLCG2, GBP1, NABP1, ANP32A, NUP98, MAN1A1, JARID2, ADAM10, MXD1, SLC2A3, ZNF292, DDX60L, PDE3B, USP25, IL17RA, LRRFIP1, DOCK5, CCR1, PCMTD1, JUNB, KDM4B, GPBP1, DIP2B, TRIM38, IGF2R, NFKBIA, LIN7A, NR3C1, JCHAIN, USP15, SBF2, DMXL2, CYSTM1, KMT2C, CUL3, TNFAIP6, SPOPL, CXCL8, FLOT1, ATP5F1E, UIMC1, FLI1, MKLN1, IDI1, MNDA, SBNO2, IRF1, DGLUCY, BLTP1, XAF1, LY6E, CEBPB, C5AR1, LYST, DOCK8, TAP1, SGK1, PARP8, HLA-E, ITM2B, PPP4R1, TNFAIP3, STK3, PTEN, RIPOR2, CAB39, NCOA2, RABGAP1L, WNK1, CEBPD, IFI16, CASS4, CRK, ADGRE2, PRKDC, SLC12A6, FCAR, CSRNP1, EFHD2, PIAS1, RAP1GAP2, SSH2, LACTB, ANKRD12, FCGR3B, ZNF267, GBP4, PARP14, NCF1, USP4, PITPNA, HSP90AA1, ABHD2, ZSWIM6, VPS37B, ALPK1, SEMA4D, PNPLA8, SARAF, LY96, ALPL, RNF130, CD55, HIF1A, C9orf72, SNRK, PTPRC, MEGF9, PLEK, GPCPD1, CD74, LPGAT1, IL1B, DNAJA1, HNRNPA3, DOCK2, MAP3K2, LMTK2, GSK3B, ATP6V1G1, LMNB1, RILPL2, GAPDH, UBE2L6, PPP1CB, PPP2R5C, CYTH4, FYB1, SKAP2, ZNF438, RAPGEF2, CDK19, MAFF, PHIP, SYTL3, MAP3K5, NR4A3, S100A4, CXCR4, NCOA1, ITSN2, NAIP, ENTPD1, PAG1, CREB1, RASA2, LYN, ZNF429, IL6R, TNFRSF1B, IL4R, RAB5A, HLA-C, NFKBIZ, FBXW7, RABGEF1, SMAP2, LAMTOR4, RAB11FIP1, SVIL, PPP1R12B, BCAS3, THEMIS2, JMJD1C, MAP4K4, DGAT2, PSME1, PSTPIP2, ANKRD44, ARB2A, CBL, STX3, ACTG1, PAN3, NEK7, ST8SIA4, AP3B1, EXOC6, GPR65, EPHB1, IRAK3, MCL1, TREM1, SERPINB1, WAC, SLA, UTRN, CYTH1, EGLN1, WTAP, CSF2RA, TAGAP, OSBPL8, PNRC1, B3GNT5, CFLAR, IFIH1, SOS2, HSD17B11, CREM, ARLN, SAT1, CMTM2, ANXA11, MME, DUSP11, GLUL, ATG3, OSM, USP32, ETF1, EIF4G3, ACSL1, STK17B, CEP63, IRAG2, RESF1, CACUL1, RAB7A, CD44, DENND3, BID, FNDC3B, ADGRE5, SYAP1, ELL2, MIER1, RAB20, WIPF1, STAG2, PLSCR1, WSB1, TGFBR2, TMCC1, EVI2B, ABCA1, UBA52, RAP1A, PRKCB, EGR1, SPAG9, LSP1, IER3, H3-3B, SP140, COP1, FOXP1, ATG16L2, NIPBL, HLA-B, FNBP1, ISG15, ZNF148, MKNK1, CHST11, VASP, KANSL1, MYL6, DUSP1, MBNL1, DDX60, SOD2, MTHFS, CREB5, GNAQ, FOSB, ZFP36L1, XPO6, NFIL3, EP300, RELB, KDM6A, CCNH, ROCK1, PIK3AP1, RASSF3, ICAM3, TRIB1, RALB, BAZ2B, RSAD2, SLC16A3, PPP1R12A, KCMF1, DOCK4, FMNL1, HLA-A, JAK1, RHOH, DOCK11, OGA, CELF2, SMCHD1, TPT1, CFL1, IFNAR1, PICALM, TMEM154, BCL3, SAMSN1, SYK, SORL1, RNF19B, SLCO3A1, G0S2, ARHGAP25, PSMB8, CLEC4E, ARAP1, AHCTF1, MAPK1, SP3, FCGR1A, TAPBP, MCTP2, SCLT1, BACH1, TAX1BP1, ACTB, HCK, ITCH, NT5C2, UBR2, VMP1, ASH1L, AGO4, TXNIP, PFKFB3, AGTPBP1, CCND3, PKN2, GBP2, RAB1A, ATF6, TNRC6B, SELL, MSN, HCAR2, ACTR3, SLC44A2, KPNB1, PYGL, BCL2A1, ARHGDIB, ACTR2, FGD4, SKIL, LPIN2, LIMK2, CD53, ETS2, SH3BGRL3, PAK2, KDM6B, GLIPR2, EPB41, MYO9B, ARHGAP15, FCGR2A, MARCKS, EIF2AK2, NBN, R3HDM4, TECPR2, MX2, TNFRSF10C, LCP2, NIBAN1, BRAF, IFITM3, SLC25A37, SETX, LST1, BAZ1A, TNFRSF1A, CPD, MBP, RICTOR, PPP1R15A, SDCBP, EIF1, HIPK3, BTG2, RASSF2, SLC8A1, AFF1, ACSL3, ABHD3, TBC1D14, PLAUR, UBE2B, TANK, CTBS, RGS2, CXCR2, MSL1, LITAF, XRN1, SECTM1, RUBCNL, COTL1, RLF, SAMD9L, PAFAH1B1, PACS1, FNIP1, HSH2D, IQGAP2, ITGAX, TBXAS1, RTN3, RC3H1, UBR1, NFE2L2, ACTN1, ICAM1, PROK2, IL1R2, OGFRL1, CXCR1, SERPINA1, SCAF11, GBP5, PILRA, SMG1, RBM47, VSIR, IVNS1ABP, TBL1XR1, HIVEP2, IFI44L, FTH1, FBXL5, PTBP3

Column: jciinsight-9-184739-s222.xlsx-Supplemental_Table_21-Supplemental_Table_21_The_differential_gene_expression_among_groups_in_CXCL8_neutrophils
Genes (577): CDC42EP3, PREX1, TET2, PITPNA, CRLF3, RHOH, SLC45A4, RASA2, FTL, ELOVL5, DYSF, BANP, HDAC4, LAMTOR4, B4GALT5, ITCH, STK10, PACS1, CREBRF, CREB5, MRTFA, HIF1A, KLHL2, RELL1, TBC1D1, TLE4, UBE2W, CFLAR, TIMP2, GABARAP, ICAM3, CYRIA, RAP1A, HSP90AA1, HOOK2, RBM23, KCNA5, ADAM10, ATP5F1E, PDCD4, MAP3K1, PSMB9, JAML, SPI1, ST3GAL2, CDK19, NFIL3, MBNL1, ADGRE3, PLCG2, SMAP2, EPHB1, YWHAB, PLXDC2, ARHGDIB, RASSF3, ABHD3, ALOX5AP, CHMP3, TNRC6B, VMP1, PIK3CD, CREB1, DENND5A, TNFRSF10C, ETV6, ACAP2, ELMO1, SBNO2, RNF130, PDE3B, HIPK3, DOCK11, SAT1, MTPN, FBXW7, USP32, MKLN1, LBR, RIPOR2, SSH2, NCOA2, SMCHD1, NOTCH2, CBL, HCK, CCND3, TNFSF13B, BPIFA1, CALM2, RAB2A, STK3, MSL1, KANSL1, KIF13A, RAPGEF2, BAZ1A, CEP63, UIMC1, STAG2, GRB2, IL1R2, ANKRD12, WDFY3, BTG2, STX7, ATF6, RNASET2, ATG16L2, PILRA, MEGF9, RNF24, LYN, LPCAT2, RTN3, CDC42SE1, IL13RA1, IGF2R, TMCC3, IQSEC1, CREM, PELI2, TMSB10, LCP2, FBXL5, APBB1IP, ARHGAP25, SPOPL, GIT2, PSME1, PLXNC1, NINJ1, ARPC1B, SCLT1, SYK, SGK1, ELL2, SERF2, NFAM1, TYMP, TAGAP, CCNH, ASAP1, RERE, DENND3, IGSF6, SYAP1, LTB, ANKRD44, SORL1, S100A11, DOCK4, TMEM71, SP110, ARPC2, IRF1, LPGAT1, RESF1, B2M, LRRK2, LIMK2, GNAI3, RAB8B, AIF1, XRN1, IL18R1, MAPK1, MAML2, PIAS1, CD55, IQGAP2, RCOR1, USP4, SLPI, TAX1BP1, FAM107B, ABCA1, ARPC3, ELOB, PLEK, WAC, SLC44A2, TNFAIP2, GATAD2B, PTP4A2, CXCR2, SLC25A37, MSN, RB1CC1, NLRP3, FRY, TPR, KMT2E, JAK1, DSE, NLRP1, IFITM2, CCNI, TUT7, FGD4, MGAM, RGS18, RNF13, P2RY13, GBP1, SNX10, RIPK2, IRS2, SENP6, RASSF2, PICALM, SNRK, BLTP3B, DDX21, MIER1, ZNF710, ETS2, CCR1, CPD, USP15, ITM2B, VNN2, MAP4K4, COP1, LRG1, CD37, MME, BACH1, EGLN1, IP6K1, EGR1, INPP5D, MAPK11, WTAP, STK17B, FAU, CHST11, RAB20, CREBBP, NIBAN1, ACSL1, S100A4, MAP3K5, COTL1, TMCC1, MBP, EEF1A1, EFHD2, S100A9, DGLUCY, ACSL4, CELF2, RGS2, PPP3CA, ATP6V1A, FGD3, CHD1, LSP1, MAP2K4, RILPL2, DDX60L, CMTM2, TPM3, ZNF292, VAV1, TMEM154, IFI16, FOXO3, ADGRE2, AKNA, PLSCR1, S100A8, CAMK1D, ATG7, MSRB1, TSC22D3, CDC42, TANK, HMGB1, PHACTR1, VPS9D1, JPT1, CXCL16, CASS4, FCHSD2, SH3BGRL3, FFAR2, TRIM25, WASF2, FNIP1, AGO4, BCAS3, ITPK1, TGFB1, ATG3, PFN1, ZFP36, CUL3, LRRFIP1, STK40, RTF2, YPEL5, NCOA1, BCL3, SKAP2, GNAI2, STAT1, PTBP3, ATP13A3, KMT2C, CXCR1, RALBP1, WSB1, STX3, ST8SIA4, TBXAS1, COX6B1, NEK7, MTHFS, KAT6A, HIVEP2, GAPDH, VPS13B, UBE2D3, CTSS, DIP2B, SH3KBP1, GBP2, CNBP, SHOC2, ZNF33A, GBP5, NPEPPS, FCGR3B, PTPRJ, ABI1, ATXN1, FBXO11, S100P, LMNB1, DNAJA1, MAPK14, CXCL8, SP100, RLF, RNASEK, NCOA4, FNDC3B, FYB1, TBC1D14, IRAG2, TMBIM6, OGFRL1, PGK1, ZFP36L1, TALDO1, APC, PYCARD, CPPED1, ERBIN, IFITM3, APOBEC3A, JUNB, ANP32A, XPO6, SLC15A4, SRPK2, SERINC3, EIF4G3, WWP2, H3-3A, RAF1, NT5C2, PPP1R12A, UBA52, QKI, AOAH, LYST, RHOA, CYTH4, PCMTD1, SLC8A1, AKAP13, PARP8, PIK3R5, N4BP1, TMEM164, CTBS, NCF1, SLCO3A1, PPP4R1, TBC1D22A, PYGL, PER1, YPEL3, FOS, ADGRE5, CPQ, MOB3A, ANKHD1, CASP4, EPB41, MX2, RAB10, PPP1R3B, C5AR1, IER3, STK4, SP3, CYB5R4, PTPRC, ATP6V1B2, ACTB, CAB39, VSIR, HYCC2, BID, ENTPD1, SYTL3, ZDHHC18, RNF213, TAPBP, ARID4B, NMI, ARPC5, TGFBR2, OXSR1, TPM4, MYO1F, SIPA1L1, SLC16A3, PKN2, PDE4B, BTG1, CR1, TXN, KIAA0232, ANKRD13A, SLMAP, CD14, RAB31, CSGALNACT1, KLF2, CCNL1, RC3H1, SH3GLB1, TAGLN2, TMA7, ACSL3, OSBPL8, CLEC7A, SOD2, GMFG, DGAT2, MMP25, ZNF652, DOCK8, SVIL, ALPK1, RAB11FIP1, WNK1, IVNS1ABP, TKT, TYROBP, ACTR2, CDC42SE2, MICAL2, PIK3AP1, PPCDC, IER2, FOXN3, TAOK3, CD83, SEPTIN7, NR3C1, NABP1, UBL5, DMXL2, MED13L, MAP3K2, FLOT2, RAP1B, OAZ1, PLAUR, CYSTM1, NIPBL, HLA-A, HLA-E, PARP14, IFI30, GNAQ, GLT1D1, PTEN, NIN, IQGAP1, CPEB4, CIRSR, PTAFR, SRP14, FCER1G, ABHD2, FGL2, PHF20L1, SLC12A6, FNBP1, IL1RN, CHSY1, TBL1X, ZNF516, PAK2, TECPR2, RBM33, PRKCB, LST1, PHF21A, IL17RA, ZNF148, RUBCNL, RIGI, FCGR3A, RICTOR, RNF19B, SQSTM1, ABTB1, TXNIP, CCPG1, STAT3, PCBP1, REPS2, CACUL1, SEC14L1, CORO1A, RAPGEF1, ITSN2, PTPRE, RAP1GAP2, MNDA, GPSM3, USP3, NUP214, GK, WAS, ATP2B1, STXBP5, CSF3R, NCF2, EVI2B, TNFAIP3, NSMAF, G0S2, PECAM1, SERPINB1, ARAP1, SETX, JARID2, BTNL8, OAZ2, CD46, PAIP2, AFF1, NUMB, PAN3, EEF1D, MYO9B, BAZ2B, IGF1R, MKNK1, ROCK1, HSD17B11, AGTPBP1, UBR2, VPS37B, ABHD5, GSK3B, BRI3, PPP3R1, AHCTF1

Column: jciinsight-9-184739-s222.xlsx-Supplemental_Table_22-Supplemental_Table_22_The_differential_gene_expression_among_groups_in_EPHB1_neutrophils
Genes (428): RNASET2, TMA7, CTBS, DOCK8, PGK1, RASSF2, PIAS1, USP3, SLC2A3, ADGRE5, MYL6, JCHAIN, AQP9, USP15, FOS, CYSTM1, ITM2B, OAZ1, JUNB, HLA-A, CEP63, RSBN1L, PACS1, SAT1, ENTPD1, S100A8, CREB5, FLOT2, PLEK, NIPBL, SLA, IL1R2, MAPK1, AOAH, AIF1, LRRK2, TNFAIP3, HIVEP2, UBA52, CPQ, CDK19, PPP1R12A, KLF2, SENP6, VPS37B, PRKDC, ATF6, CTSS, KIF13A, PLCG2, KANSL1, MME, PRKCB, ENSA, ATP6V1A, SIK3, ARAP1, FRY, PLAUR, BAZ2B, GNAQ, ARHGAP25, CFLAR, CYB5R4, CACUL1, SLC44A2, RGS18, PAN3, ADGRE2, ZDHHC18, BCAS3, ALOX5AP, RABGEF1, EVI2B, TUBA1A, TAGLN2, CDC42, STK40, CREBBP, CD53, ERBIN, NFIL3, PTBP3, LIMK2, SRGN, STXBP5, FBXO11, TBC1D14, CREB1, HSD17B11, VPS8, B3GNT5, OGA, PIK3CD, IQGAP2, NCOA4, S100A4, PDE4B, ARPC5, FBXW7, SLC25A37, ANP32A, UBAP1, NR3C1, SCLT1, DUSP11, CMTM2, UBR2, ARHGDIB, UTRN, ST8SIA4, OSBPL8, MED13L, NIBAN1, CCND3, SYAP1, RASSF3, PECAM1, PELI1, DYRK1A, CAPZA1, IFITM2, NFKBIA, FNDC3B, ACTR2, UBE2R2, JMJD1C, NAMPT, SMAP2, GNG10, TMCC1, IGSF6, WWP2, USP32, CXCL8, ANKRD12, STK4, EPHB1, USP4, KMT2C, SH3GLB1, TLE4, ABHD3, DDX60L, TGFBR2, ACAP2, RAP1GAP2, PKN2, GSK3B, KDM6A, GRB2, PILRA, BRAF, NDEL1, ITCH, EPB41, UBE2B, IVNS1ABP, SHOC2, CUL3, PROK2, MICAL2, PPP3CA, CYTIP, GCA, RC3H1, S100A9, LCP2, PLSCR1, RESF1, SETX, MAP3K2, WIPF1, SOS2, DUSP1, ZFAND6, EXOC6, PAG1, CDC42SE2, PAK2, RERE, G0S2, PTPRC, BCL6, AHCTF1, NLRP1, TMEM154, DOCK4, DOCK11, RAB11FIP1, ALPL, AGTPBP1, RAP1B, CSNK1A1, EFHD2, TYROBP, ATG16L2, EP300, IFNGR1, OGFRL1, UBE2D1, MSN, CIRSR, B4GALT5, MEGF9, RHOA, SP3, NFE2L2, MBNL1, LRRFIP1, STEAP4, ADGRG3, IRAK3, SPOPL, PTEN, CREBRF, FMNL1, LST1, VPS9D1, RNASEK, APBB1IP, SP110, VMP1, FGD3, HYCC2, SOD2, NCOA2, STX3, CSGALNACT1, IQGAP1, ITPK1, SLC12A6, SCAF11, RAF1, ASAP1, CKLF, LITAF, ACTN1, NCOA1, YPEL5, CHD1, SVIL, PYGL, CHSY1, STAG2, RNF213, TUT7, FNIP1, CCNL1, RAP1A, ELOVL5, PFN1, BCL2A1, ADGRE3, C9orf72, NEK7, LAMTOR4, SUSD6, IL17RA, MKLN1, CAPZA2, SNRK, VPS13B, ARPC3, MX2, LPGAT1, AGO4, TAX1BP1, GABARAP, STAG1, ELMO1, IGF1R, MYO1F, GPCPD1, ARB2A, N4BP2L2, JARID2, CCNH, SRPK2, ZFP36, RUBCNL, IGF2R, MAP2K4, SEC14L1, RILPL2, HIF1A, TANK, REPS2, CYTH1, TBXAS1, IFITM3, WNK1, LYST, ZNF438, LSP1, ETF1, RNF149, ADAM10, FYB1, CBL, PELI2, SORL1, ZSWIM6, R3HDM4, SKAP2, LPIN2, ARPC1B, SYK, S100A6, WDR26, TNRC6B, ARPC2, FTL, VNN2, RAB8B, PNRC1, FGD4, CPPED1, NIN, FBXL5, PGS1, MYO9B, CR1, H3-3A, ANKRD44, UIMC1, SGK1, PAFAH1B1, IRF1, RNF13, DGLUCY, PREX1, IL1RAP, INPP5D, EGLN1, PARP8, TALDO1, DAZAP2, CPD, CD55, RABGAP1L, PTAFR, RNF24, TPM3, RAPGEF2, CPEB4, SH3BGRL3, BRI3, SKIL, CLEC7A, COP1, VAV1, PDE3B, MAP4K4, MAP3K5, IRAG2, UBE2D3, FOXN3, CAB39, NUP98, PLXDC2, ETV6, MNDA, SMCHD1, FCHSD2, BACH1, STAT3, ASAH1, DENND3, TAOK3, PFKFB3, SPI1, ATG7, ATP5F1E, STK17B, GK, SLC45A4, MCL1, ZFAND3, RAB1A, RBPJ, ELL2, SLC8A1, RTN3, PNPLA8, KMT2E, QKI, SNX10, RNF130, S100A11, ACSL1, YPEL3, SLCO3A1, TMCC3, NFKBIZ, CCNI, PHACTR1, PPCDC, SLC11A1, MIDN, ZFP36L1, ALPK1, UBE2H, NCF1, TBC1D1, JAML, FCGR2A, MAPKAPK2, DHX34, FCGR3B, FKBP5, ITGAX, RICTOR, TNFRSF10C, RELL1, SAMSN1, HIPK3, NT5C2, GMFG, ZNF148, SYTL3, CD46, TPM4, JAK1, SERPINA1, LYN, CEBPD, NABP1

Column: jciinsight-9-184739-s222.xlsx-Supplemental_Table_23-Supplemental_Table_23_The_differential_gene_expression_among_groups_in_S100A12_neutrophils
Genes (647): ATXN1, NPL, UBE2K, YPEL3, DENND1A, C9orf72, SIRPB1, IRS2, DYRK1A, RAPGEF2, PHIP, SH3BP5, ACOX1, CYTH1, ITCH, DUSP1, H3-3B, DCP2, PUM2, STIM1, TNFRSF10C, USP15, CST7, HSDL2, CD37, LIN7A, WNK1, PELI1, FGD3, ATP13A3, SPAG9, EXOC6, RESF1, IVNS1ABP, PFKFB3, RSBN1L, SEPTIN7, USP3, CIRSR, IGSF6, TYMP, SMCHD1, PPM1A, TUT7, APBB1IP, SUB1, PGS1, RSRP1, EPB41, PFDN5, CLEC7A, CD55, ASPH, ZFP36L2, IP6K1, BMP2K, ARFIP1, SLC44A2, KCNJ15, LRRK2, BRAF, PACS1, KIF1B, TMEM154, R3HDM2, MKLN1, RAB8B, FYB1, RELL1, STK38, TREM1, RAB2A, SP3, TYROBP, FGD4, BASP1, APC, SARAF, BTG1, PROK2, BTNL8, LMBRD1, BACH1, WIPF1, CERT1, SPATA13, PPP3CA, FAR1, FNIP1, ARID4A, FAM120A, ELF2, ZNF292, RC3H1, IPCEF1, RALGAPA2, STXBP5, FGL2, AKNA, PDZD8, PIP4P2, RAB1A, NR3C1, DGLUCY, CCPG1, XRCC5, MAPKAPK2, AGO4, FBXL20, PELI2, RASSF3, WAC, S100A4, TSC22D3, CPQ, AOAH, ARPC3, CDC42SE1, LCP2, CEBPB, PXN, HNRNPA2B1, ADGRE3, SKIL, CORO1A, PPP6R3, FBXW7, ETS2, HLA-C, KIF13A, UBN1, ZNF33A, OXSR1, MARK2, BOD1L1, SLC25A37, NCF1, PPP1R12B, NDEL1, NCOA2, RGS2, FRAT2, CSF3R, TALDO1, SERPINB1, FCHO2, GAPDH, IRAK3, PFN1, CXCR2, CPD, AP3B1, PTPRC, PLCL2, PPP1R12A, ARHGAP24, AIF1, DOCK5, ACAP2, ISG20, FKBP5, RFLNB, EEF1A1, SYAP1, LIMK2, CXCR1, OSBPL9, DPYD, RAF1, KLF6, LYZ, TMX4, TNFRSF1A, INPP5D, SH3GLB1, MBD5, MBP, HLA-E, CHD1, DHRS7, PAIP2, SRGN, SOD2, DOCK8, PCNX1, SLA, MSL1, NCOA4, VNN2, PTBP3, ALPL, SIK3, BTG2, APAF1, PJA2, LITAF, JDP2, IFNAR2, SH3BGRL3, BRWD3, CREB1, CYTH4, RAP1B, CD302, CSGALNACT1, KDM7A, ARAP1, ETF1, GNG2, RYBP, PDE4B, TMSB4X, WDFY3, FCAR, CCM2, RNASEK, CD46, REPS2, FOSB, ELL2, RNF149, SNX13, WDR26, EPHB1, SRSF5, FOSL2, ARHGAP25, RNF111, RAB11FIP1, SLCO3A1, TRIM25, NCOA1, ARL15, FAU, SOS2, VMP1, PPP1R18, CUL3, ELOB, AGTPBP1, ENSA, IL18R1, OSTF1, KDM2A, ZNF652, CKLF, SGK1, LYN, EPS15, LPIN2, PHF20, DDX17, TLE4, WDR1, ANP32A, SOCS3, HBP1, VPS37B, TET2, RAB18, NFE2L2, RALBP1, RBL2, ELMO1, HSD17B11, CCNJL, ACTG1, WWP2, COP1, NIN, ROCK1, PRDX5, IER3, CSGALNACT2, RAP1GAP2, ERN1, ANKRD11, ATF7IP, PCBP2, PLEK, AHCTF1, SULF2, B2M, SP100, PDE3B, TAB2, RNASET2, MGAM, DOCK11, CASP4, CDK19, DAPK2, IGF2R, ADD3, KLF3, G0S2, IL6R, SLC12A6, TNFAIP3, LPP, RNF24, FTH1, FCGR2A, RASSF2, TKT, HYCC2, ABI1, IQGAP2, TBC1D1, MEGF9, ZC3HAV1, SP110, ANKRD44, CRLF3, CD58, CREBBP, FRY, PPP2R5A, BAZ2B, UPF2, CREBRF, HNRNPA3, USP25, LPGAT1, CAB39, ARIH1, ADGRG3, PLAUR, PHF3, BCLAF1, HLA-B, LAMTOR4, MAPK1, ABHD2, IL17RA, GLUL, ZFAND6, PLXDC2, FCGR3A, SAMSN1, COQ7, ASH1L, RBM39, OSM, MXD1, CPEB2, SBF2, MAP2K1, GTPBP1, IL1RAP, B3GNT5, EP300, FCER1G, KMT2C, GSK3B, LYST, RTF2, HSP90AA1, IER2, MORF4L1, RCOR1, EVI5, CD93, ITGAX, ZFYVE16, TRIB1, CTSS, ARHGAP15, SETD2, VPS8, CNN2, FOS, FFAR2, NIPBL, SLC11A1, SDCBP, KLHL2, STEAP4, NFKBIA, KDM6B, SH3KBP1, CHST15, PYGL, HERC1, DYSF, S100A8, NUP214, LRRFIP1, PPP1R3B, IRAG2, CLEC4E, P2RY13, DUSP11, MCL1, OGFRL1, CREB5, RICTOR, DDX6, USP32, LTB, USP34, ZEB1, SYTL3, CHSY1, CACUL1, PCMTD1, S100A11, TAOK3, LPCAT2, DNAJC3, MAP3K8, CCNH, TMEM131L, USP4, OGA, SNX10, UBC, SAT1, ITSN2, ARHGAP30, ATP5F1E, JUNB, TGFBR2, CFLAR, DOCK2, CSF2RA, NEDD9, EEF1D, MAP3K1, CBL, C5AR1, BCL6, STX7, MIER1, KDM6A, KMT2E, IFNAR1, ALOX5, HLA-A, RAB31, CMTM2, RUBCNL, N4BP2L2, NUMB, PPP3R1, PAPOLA, DHRSX, SKAP2, SCAF11, GK, BIRC6, S100P, TBC1D14, FAM177A1, DPEP2, PSME1, STAG1, LILRB3, STK4, UIMC1, STX3, BNIP3L, UBR2, LST1, CYB5R4, CDA, PECAM1, TXNIP, PICALM, CNTNAP3, TM9SF2, CYSTM1, RGS18, ICAM3, SLPI, PRKDC, IFI16, NPEPPS, CEP63, PREX1, CDC42SE2, SERP1, CCNI, RABGEF1, TMCC1, EGR1, NLRP1, EIF4E3, CHMP3, STK17B, ERLIN1, LCOR, THRAP3, KCMF1, EEPD1, HMGB1, RNF144B, PARP8, UBAP1, UBE4B, ARPC5, PAK2, ZNF516, LIMD2, UBA52, PIAS1, PILRA, HCK, GRB2, DECR1, MNDA, HIF1A, JOSD1, MYO9B, GIT2, ACTR2, SHOC2, MAP4K4, NFKB1, CRK, KANSL1, EVI2B, CARD8, DHX34, MAP2K4, SBNO2, ZMYM2, ZFP36L1, ATP2B1, SPOPL, TNFAIP6, RNF19B, CEBPD, BLTP1, ANKRD12, NFIL3, ACSL1, RILPL2, STAT5B, PIK3R5, ATP6V1A, ANKHD1, PLSCR1, DOCK4, CCNL1, TAX1BP1, RB1CC1, MED13L, DENND3, MX2, BCL2A1, SLC2A3, IFRD1, VASP, LBR, S100A12, TMCC3, SMAP2, SENP6, IL1R2, HIPK3, ZSWIM6, STX11, MAP3K5, ZCCHC7, PNPLA8, FPR1, PHACTR1, CSNK1A1, ST8SIA4, ASAP1, TBL1X, TPM4, MAST3, SRPK2, PTPRJ, PKN2, BLTP3B, FBXL5, RBM33, STAT3, ADAM10, WSB1, VIM, EGLN1, JAK1, MICU1, COX5B, CCND3, ST6GALNAC3, RAB5A, ADGRE2, RBM23, TNRC6B, MIDN, JAML, RALB, TMEM164, NABP1, PLCG2, PIK3CD, VPS4B, SORL1, AQP9, BICRAL, SEC14L1, FBXO33, LRG1, NAMPT, STAG2, RERE, VPS9D1, PAG1, NT5C2, RNF130, SNRK, OSBPL8, MYO5A, MYO1F, GNAI2, IFITM2, DIP2B, INTS6, LMNB1, TRAF3IP3, ALOX5AP, CTBS, FOXO3, GNA13, BPIFA1, NFKBIZ, H2AC6, RAB27A, FOXP1, PTGS2, PCBP1, ZFP36, RTN3, MME, LSP1, SNX27, PPM1B, CXCL8, PNRC1, AP2B1, PAN3, MAP3K2
